Gene lists read by software from the paper's tables and supplementary files (Rummagene). Names were converted to human gene symbols, whatever the organism studied; row order is not kept.

Genes (5): CAT, GAPDH, GPX1, GPX4, SOD1
Column: animals-09-00847.nxml--Genes
Caption: analyzed in triplicate. The primer information for all of the genes is listed in **Table 2**  The primer sequences for qRT-PCR of antioxidant relative mRNA expression of jejunum and ileum mucosa and liver in weaned pigsGAPDHReverseSOD1GPX1GPX4CAT

Paper: PMC6826739
